Gene lists read by software from the paper's tables and supplementary files (Rummagene). Names were converted to human gene symbols, whatever the organism studied; row order is not kept.

Genes (337): GTF2F1, POLA2, PPP5C, PEX11A, DGUOK, PTS, HACD2, M6PR, TAB1, RPS11, ME1, UMPS, KAT2A, NSD1, NCK1, EI24, RRAGA, GANC, CTSZ, PHKG2, COQ7, ITGA5, EXOC2, HSP90AB1, COMT, RASA1, PMM1, PSMB3, PMVK, SPR, RALBP1, PRKACA, GNPAT, NDUFA12, DTYMK, PSMB7, RAB8A, GNG12, CYP2R1, CASP3, PMM2, NCK2, PRDX1, VDAC2, NDUFS1, AGPAT2, RPIA, ELAVL1, SRF, PDE4D, AP1M1, KDSR, IDH3G, PIP5K1A, NQO1, FAHD1, LPGAT1, ALG5, CRTC2, MDH1, PTPN1, A4GALT, HCCS, GNA13, STX8, NR4A1, NADSYN1, MAPKAPK5, G6PC3, NSD3, DLD, RPL28, MAPK12, AP3B1, B4GALT3, GAPDH, PIGG, HACL1, MRPS12, NANP, MRPL1, MAP2K4, IKBKB, EARS2, RAB2A, TP53I3, PDHX, PAK1, PXMP2, GDA, ADO, EGFR, ANGPT1, CNDP2, TBC1D4, SP1, PFKP, PNPT1, CYP26B1, DUSP16, MAP3K4, PPP1CB, INPP4A, AP4M1, TAOK3, ATP5PF, ECHS1, ORAI1, ACO2, RXRA, ADI1, GPX4, CEPT1, CRLS1, YWHAG, GALNT11, POLR1F, TAF12, EXTL2, GSK3B, CHST3, GALNT10, MAP4K3, SETD1A, RPLP1, NDUFB11, TXNRD2, STRADA, GLS, AFDN, ADIPOR2, LSS, PC, MED4, POLR2I, MRPS16, POLD2, POLR3C, CRK, PFKL, PSMF1, MRPL27, MRPS14, FAR2, DGKQ, MPI, CTSH, MAP3K5, NCOR1, DVL1, SLC2A1, INPP5B, EIF4E2, SQLE, ALG9, FDFT1, RAB11B, PDE6D, GMPPB, PIP5K1C, PHKA1, DUSP7, ACP6, SLC9A1, ADCY3, NADK, HAGH, ELOVL1, MAP3K7, NANS, STMN1, ATP6V1A, DOLPP1, NT5C3A, ELOVL4, NME6, GNAI3, COX11, PPAT, DUSP5, POLE3, ATP6V0A1, NDUFA3, VEGFB, COX7A2, CHST15, ROCK1, AGL, PSMD3, EXT1, DPYD, COL7A1, ABL1, B3GNT2, BCL2L1, ACSL3, MDM2, ATP6V1B2, PYGB, SIRT1, GPAM, EXOC7, ADSS2, LAMB1, RAB10, DVL3, PIGX, SRC, RFT1, DDOST, PIGQ, DGAT1, ACADM, MAPK8, POLR2K, PHKB, GTF2H1, NMNAT1, HK2, CSGALNACT2, PHKA2, SLC4A2, PEX3, PTK2B, GALNT3, AGPAT1, CD164, AP3M2, ATP5MC2, CYCS, DGKA, SHC1, POLR3K, SLC38A2, ATP6V0D1, PON2, B4GALT6, PEX19, TNFRSF10B, ADK, GTF2I, PIKFYVE, IRS1, QDPR, PDPK1, HS2ST1, CHPF, TTF2, HIBADH, ASH1L, SPTLC3, TAF4, CDIPT, PTPRF, MLYCD, STAT3, PKM, PAFAH1B3, POLA1, GAB1, PTDSS1, GGA1, PRDX5, PSMD7, IL4R, BAD, NDST1, EHMT1, PIK3C3, RALA, PPCS, GPAA1, ELOC, ETHE1, MAPK1, GSTO1, FPGT, RASSF1, BLVRA, RAB14, MAP3K20, AGK, PTEN, ALG8, MED27, UROD, PPARD, DLAT, SETDB1, LDLR, IDH3A, PANK4, PCYT1A, HTR7, USE1, MEF2D, FPGS, GTF2A2, CPOX, ARNT, PGD, PRXL2B, POFUT1, ITPR1, PFKFB2, PPP2R2A, FUCA2, POLR2B, INPP5K, UQCRFS1, ATP6V1F, URM1, ENOPH1, POLR3A, HDAC2, PPP2R1B, GNB2, MRPL9, PPP2R5A, CERS2, POLR2A, ICMT, DHCR24, PSMA7, PSMB8, NUDT19, SRD5A1, AP3S1, RCE1, AMPD2, PSMC5, ACAT2, GPI, NDUFB2, SPTLC1, B3GNT3, CPS1
Column: 41598_2017_19010_MOESM14_ESM.xlsx-ZsG_vs_LN1-Unnamed_53
Caption: of each CoGE related to each 8 + 2 hallmarks. See also Supplementary Tables **7A**  Supplementary table 7A

Genes (211): CDIPT, TNFRSF6B, ANAPC4, PIP5K1C, ADIPOR2, PDPK1, UBE2J2, SPRED2, RPS11, GSK3B, CUL1, ORAI1, MAP3K5, INPP4A, PTPRF, GNAI3, DFFA, PTK2B, MRPL27, ADAR, VPS4B, RXRA, HDAC2, MDM2, PPP2R1B, ATG16L1, ANAPC2, SOCS6, MAPK8, DYNC1LI1, PATJ, RPP30, G6PC3, NXT1, RCL1, CSNK1D, AZI2, MRPL9, UBE4A, MAPK12, ARAP3, UBE2D3, HSP90AB1, LSG1, DVL3, PPIL2, PFKFB2, UBE3B, INPP5B, CDH3, TAB1, CHMP6, TRIP6, PIKFYVE, ATP6V0D1, M6PR, STUB1, PAK1, RPL28, ACSL3, ATP6V1F, ALCAM, RAB11B, POLR3K, AIM2, WWP2, TNFRSF10B, FBXW7, LAMB1, SUGT1, EGFR, GNG12, PIAS3, JAG1, EEA1, CYCS, EIF6, PRKACA, SHC1, AIFM1, BAD, CLDN4, SH3GLB1, CASP3, LDLR, AGAP1, PARD3, XRN1, ELOC, DGKQ, PTEN, MAP3K7, SRC, MED4, MRPS16, PIAS2, IKBKB, PPP1CB, GNA13, UBOX5, RAB11FIP3, STAMBP, UBE4B, IL4R, VTA1, SH3GLB2, DNM1L, ATP6V0A1, CD276, NFYA, DGKA, POLR3C, PIK3C3, RAB7A, DVL1, POLR2K, TAP1, YWHAG, PIP5K1A, AFDN, MAPK1, NCK2, MPZL1, UBE2O, PRPF19, ACVR1B, SEC61A1, TBC1D4, RRP7A, BECN1, AXIN1, CTNNA1, GNL2, RASSF1, BIRC5, NOL6, EPN2, INPP5K, MED27, PSD3, SPCS3, ATG3, WWC1, AP2M1, ITPR1, DNM2, SRP72, KAT2A, VPS28, SMAP1, SLC2A1, BMS1, UBE3C, RIGI, MAP2K4, GTPBP4, CSNK2A2, ATP6V1A, WDR75, DROSHA, PIK3R4, CRK, MRPL1, SRPRB, LLGL1, BCL2L1, ADCY3, SPCS1, SLC9A1, POLR3A, ITGA5, GIT1, TRAF5, PPP2R2A, UBE2Q1, NFYC, UBE2H, MRPS14, CUL4A, UBE2R2, RPLP1, ROCK1, STAT3, DDB1, VEGFB, ATP6V1B2, RBSN, SBDS, GNB2, FADD, NCK1, UBE2M, ANAPC5, FOSL2, CHMP5, NCOR1, AP2B1, ARAP2, IFI30, ATG10, REXO2, SMAD2, XRN2, WDR43, IRS1, MRPS12, PFKP, CSNK2A1, RPP38, SDC1, ATG13
Column: 41598_2017_19010_MOESM14_ESM.xlsx-ZsG_vs_LN1-Unnamed_55
Caption: of each CoGE related to each 8 + 2 hallmarks. See also Supplementary Tables **7A**  Supplementary table 7A

Genes (85): IKBKB, AXIN1, BAD, MAPK8, PAK1, TPR, PDPK1, GSTO1, DVL3, SRC, HDAC4, AFF1, APPL1, SIRT1, PRKACA, TP63, SRF, ROCK1, ETV5, PBX3, RANBP1, CYCS, HDAC2, SND1, STAT3, SP1, KAT2A, CASP3, CTBP2, KLF3, CRK, DDX5, BCL2L1, NCOA4, ATP6V0D1, GTF2A2, LAMB1, IRS1, ELOC, HNRNPK, HSP90AB1, DDB1, ABL1, PPARD, SS18, NCOR1, RXRA, EZH2, RDX, GSK3B, RALBP1, GAB1, ITGA5, PIAS2, GTF2H1, SHC1, PTEN, CTNNA1, HDAC7, EGFR, SMAD2, FADD, SLC2A1, RASSF1, MDM2, CDK14, BIRC5, SLC45A3, ARNT, DAPK3, GOLPH3, GLS, VEGFB, CDKN2C, YWHAG, RALA, MEN1, PKM, STMN1, MAPK1, TRAF5, MLH1, POLB, SUFU, DVL1
Column: 41598_2017_19010_MOESM14_ESM.xlsx-ZsG_vs_LN1-Unnamed_57
Caption: of each CoGE related to each 8 + 2 hallmarks. See also Supplementary Tables **7A**  Supplementary table 7A

Genes (172): AP2B1, DDB1, NDUFS1, RIGI, NDUFB2, IKBKB, TRAF5, DVL3, STAT3, UBE2R2, POLR3C, WDR48, NCK1, SRSF4, SSB, RANBP1, KAT2A, NOP53, ATP6V1A, NCK2, PSMC5, NDUFB11, GAPDH, APH1A, MAP2K4, PPP1CB, IFT57, SRF, IRS1, DERL1, ANAPC5, ATP6V0D1, MAPK12, ANAPC2, MDM2, ORAI1, ATP5PF, BCL2L1, SHC1, CLDN4, HNRNPK, ATP6V0A1, KAT5, POLR2B, TPM2, CD2AP, RMI1, DNM2, PFN1, SRPK1, PIK3C3, ATP6V1F, GNG12, TJP2, GNAI3, HDAC7, VDAC2, MYH10, PDPK1, SP1, SND1, RAB7A, CSNK2A1, TAB1, COX7A2, SEC61A1, CTNNA1, MAPK8, LAMB1, PPP2R2A, MAP3K7, PDE4D, POLE3, TAP1, AP2M1, ARF1, CUL1, SLC2A1, PRNP, NRF1, SMAD2, DCTN2, CYCS, CSNK2A2, ITPR1, OAS3, UQCRFS1, FADD, NDUFA3, PFN2, POLR3A, PSMD7, HBS1L, CLOCK, TSPO, POLD2, OAS1, HDAC2, HDAC4, MAPK1, POLR2A, POLR2I, ITGA5, MED8, EEA1, GAB1, CDKN2C, UBE2J2, EEF1D, SIRT1, SRC, RPA2, HK2, PSMD3, POLR2K, GNA13, MAD2L2, ADAR, ROCK1, SDC1, BMAL1, NXT1, PKM, GSK3B, ATP5MC2, POLR3K, MLH1, ARHGAP10, PPP2R1B, IFIT1, CASP3, IDE, ANGPT1, MAP3K5, RXRA, DVL1, ANAPC4, BIRC5, MLX, PTEN, GNB2, ATP6V1B2, EGFR, RAB1B, PRKACA, LDLR, POLB, MUS81, NUP214, NDUFA12, PTK2B, GTF2I, ABL1, IL4R, DYNC1LI1, DIAPH1, CRTC2, KLC2, GIT1, PLEKHM2, UBE2T, TAF4, ADCY3, BUB3, BAD, PAK1, NFYA, TNFRSF10B, ADIPOR2, CRK, YWHAG, NFYC
Column: 41598_2017_19010_MOESM14_ESM.xlsx-ZsG_vs_LN1-Unnamed_59
Caption: of each CoGE related to each 8 + 2 hallmarks. See also Supplementary Tables **7A**  Supplementary table 7A

Genes (85): IL21R, ADGRB1, HSPA1A, TNFSF13B, APOA1, NFATC1, GUCY1B1, MEF2C, GP5, SH2D2A, TNN, IRF1, FBP1, ADORA2A, RAPGEF4, TNFSF14, MAP3K1, SLC25A4, CACNG6, HSPA1L, APOC3, RASGRP1, EDNRB, SLC2A1, RPS6KA6, CD36, ACADL, TP53I3, HNF4A, ITGA5, P2RX7, SLC17A7, ITGB6, CBLB, NTSR1, CALML3, PRKG2, CAMK2A, ADRB1, FGF11, PTK2B, PDE1C, LAMB2, BLNK, HSD17B3, NR1H3, TNFSF10, VCAM1, PLIN1, UNC13B, RIGI, SCNN1B, HKDC1, CXXC4, LTB, EFNA1, PIK3C2B, NTF4, CD14, ID1, GABARAPL1, RASGRF2, FGF19, CYP27A1, IL12RB1, MMP1, WNT4, WNT11, CYP1B1, PDGFRA, BMP7, BMAL1, HSD17B2, CASP10, KDR, MAP3K8, JUN, CREB3L3, PLCB2, CACNA2D2, ITPKA, IL22RA1, TNFRSF1B, MAPK13, INPP5D
Column: 41598_2017_19010_MOESM14_ESM.xlsx-ZsG_vs_LN1-Unnamed_61
Caption: of each CoGE related to each 8 + 2 hallmarks. See also Supplementary Tables **7A**  Supplementary table 7A

Genes (63): WNT4, CD14, RASGRP1, GABARAPL1, RASGRF2, FGR, NTF4, NCF1, PLCB2, NR1H3, IRF1, FGF19, PIK3C2B, MAPK13, MAP3K8, ITPKA, PLIN1, SLC2A1, ADORA2A, JUN, HSPA1A, ID1, RIGI, TNFSF10, HSPA1L, ACADL, TNFSF13B, RAPGEF4, CACNG6, VCAM1, CBLB, HKDC1, APOC3, PDGFRA, WNT11, PTK2B, CAMK2A, MMP1, TNFRSF1B, BMP7, CALML3, INPP5D, CACNA2D2, NFATC1, FBP1, CYP27A1, CREB3L3, BLNK, SH2D2A, TNFSF14, CXXC4, CCL28, FGF11, CXCL14, RPS6KA6, LTB, MEF2C, MAP3K1, EFNA1, APOA1, CD36, KDR, CASP10
Column: 41598_2017_19010_MOESM14_ESM.xlsx-ZsG_vs_LN1-Unnamed_63
Caption: of each CoGE related to each 8 + 2 hallmarks. See also Supplementary Tables **7A**  Supplementary table 7A

Genes (65): MAPK13, TNFRSF1B, NFATC1, CLDN4, TAP1, HLA-DMA, PIGR, AIM2, JUN, GSTK1, CNTN2, CALML3, DPYD, ITPKA, EPHX1, CXCL14, IRF1, CREB3L3, NTF4, WNT4, UBE2L6, BMP7, CAMK2A, CCL28, NCF1, RPS6KA6, PAPOLG, CBLB, MAP3K1, HKDC1, UPB1, FGR, PIK3C2B, ABCA6, ABCA8, WNT11, TNFSF10, TNFSF14, CD14, HLA-DRB5, MEFV, HSPA1L, TNFSF13B, CASP10, LRRC4B, CYP1B1, RASGRP1, TP53I3, TNFRSF10C, SLC2A1, LTB, PTK2B, NFASC, MAP3K8, BLNK, HSPA1A, GABARAPL1, VCAM1, INPP5D, ADGRB1, PLCB2, CLDN18, RIGI, ID1, HLA-DRA
Column: 41598_2017_19010_MOESM14_ESM.xlsx-ZsG_vs_LN1-Unnamed_65
Caption: of each CoGE related to each 8 + 2 hallmarks. See also Supplementary Tables **7A**  Supplementary table 7A

Genes (43): PLCB2, WNT11, DPYD, RPS6KA6, CYP27A1, WNT4, APOC3, HKDC1, FGF11, BMP7, FBP1, RAPGEF4, ALDOC, CA13, TNFSF10, UPB1, RASGRF2, NR1H3, RASGRP1, FGF19, APOA1, SH2D2A, GUCY1B1, MMP1, PDGFRA, ADORA2A, PDE11A, ID1, JUN, EFNA1, PLIN1, GABARAPL1, NT5C3A, NPR1, MAPK13, CALML3, ACADL, CAMK2A, CBLB, CMPK2, KDR, PDE1C, CD36
Column: 41598_2017_19010_MOESM14_ESM.xlsx-ZsG_vs_LN1-Unnamed_67
Caption: of each CoGE related to each 8 + 2 hallmarks. See also Supplementary Tables **7A**  Supplementary table 7A

Genes (71): ITGB6, CP, CBLB, SH2D2A, SCNN1B, CALML3, CAMK2A, FGR, LAMB2, SLC2A1, DTX3L, PLCB2, CNTN2, NPR1, WNT4, FGF19, CLDN18, MT1G, TRPV6, CXXC4, ADRB1, VCAM1, HLA-DRB5, KCNE1, EFNA1, TNFRSF1B, PDGFRA, IL21R, ITGA5, MYL2, IRF1, RAPGEF4, MEF2C, UNC13B, NCF1, GUCY1B1, IL12RB1, NFASC, RASGRF2, CALCRL, CACNA2D2, MAP3K8, AQP3, DTX4, CXCL14, KDR, PPP1R12B, TNN, ADORA2A, HKDC1, RASGRP1, IL22RA1, INPP5D, FGF11, WNT11, NFATC1, PTK2B, LRRC4B, CCL28, CLDN4, HLA-DRA, CASP10, HLA-DMA, CACNG6, CD36, MAPK13, GP5, JUN, CREB3L3, SLC17A7, MME
Column: 41598_2017_19010_MOESM14_ESM.xlsx-ZsG_vs_LN1-Unnamed_69
Caption: of each CoGE related to each 8 + 2 hallmarks. See also Supplementary Tables **7A**  Supplementary table 7A

Genes (144): GLRB, CGN, HLA-DRA, RIGI, AKR1B10, SNAI1, CFB, IL12RB1, PDGFRA, HSPA1A, TNFSF4, SRGAP2, AQP3, CXXC4, OR51B5, CA13, MME, P2RX7, SEMA6A, LTB, SCNN1B, MMP1, CNTN2, RASGRP1, EFNA1, CFH, MAP3K8, ITGA5, FLT3LG, CALCRL, TRPV6, ADRB1, APOC3, FUT9, UBE2L6, PRKG2, NTF4, PTK2B, A4GALT, TLR5, GRID1, TNFSF10, CAMK2A, HKDC1, GP5, FUT2, FGF19, CTSH, CBLB, BMAL1, PIWIL4, LDHD, ADORA2A, CXCL14, NPY1R, FGR, B3GNT3, HLA-DRB5, CD14, TNFRSF1B, MAPK13, NR1H3, C3, ACSS1, TNFRSF10C, NTSR1, CERS3, ACADL, GABARAPL1, IL22RA1, PDE1C, CFD, C4B, TNFSF14, CFI, IRF5, LAMB2, CLDN18, KCNN4, KDR, TKFC, PLCB2, GUCY1B1, VCAM1, CD36, CD70, SEMA4D, IRF1, LRRC4B, ALOX12B, SH3GL3, PLIN1, EFNB3, CALML3, SLC17A7, ITPKA, NFATC1, CCL28, ID1, AGA, ITGB6, INPP5D, C2, IFIH1, TNFSF13B, PSMB8, MEFV, NCF1, PPP1R12B, GLB1, CLDN4, EDNRB, IL21R, CYP27A1, FGF11, SLC2A1, HLA-DMA, TNFSF15, MGAT3, BMP7, HSPA1L, CREB3L3, NPR1, SLC25A4, CHRNB4, SH2D2A, BLNK, KISS1R, FBXO6, WNT11, APOA1, MAP3K1, RAPGEF4, WNT4, MYL2, PROS1, MEF2C, UNC13B, JUN, CASP10, GLP2R, RPS6KA6, NFASC, TNN
Column: 41598_2017_19010_MOESM14_ESM.xlsx-ZsG_vs_LN1-Unnamed_71
Caption: of each CoGE related to each 8 + 2 hallmarks. See also Supplementary Tables **7A**  Supplementary table 7A

Genes (120): GSTK1, EXTL1, ADGRB1, CACNA2D2, PLCB2, IDH1, TST, P4HA2, SLCO1B3, RPS6KA6, LAMB2, CD36, PHGDH, HSPA1L, TM7SF2, PDGFRA, B3GNT3, HSPA1A, PNMT, ALPI, TNN, IDO1, CMPK2, AGA, TKFC, HKDC1, MAPK13, DPYD, NMNAT3, WNT11, MGAT3, SLC5A5, MME, PLIN1, SLC25A4, PTGIS, RAPGEF4, CYP1B1, NT5C3A, CA13, PIK3C2B, PDE1C, MEF2C, AKR1B10, EPHX1, TDO2, A4GALT, PSMB8, TP53I3, GUCY1B1, SLC19A3, ALDOC, EFNA1, CHST1, PTGDS, FOLH1, FGF19, RASGRP1, ADRB1, EDNRB, HSD17B2, ADORA2A, PDE11A, CP, APOC3, ACADL, TCN2, ITPKA, CYP26B1, ALPG, CD14, MAP3K8, KDR, TRPV6, FGF11, GLB1, AADAT, FBP1, ACSS1, CTSH, ITGB6, APOA1, FUT9, HSD17B3, KCNN4, TG, ITGA5, QPRT, NTSR1, GPX7, HEXD, HNF4A, CALML3, ALOX12B, NFATC1, PRKG2, ELOVL3, CREB3L3, LDHD, CACNG6, WNT4, PTK2B, FUT2, CBLB, CYP24A1, RASGRF2, JUN, NR1H3, NTF4, IDH2, UPB1, MAP3K1, SLC2A1, CAMK2A, NPR1, P2RX7, CERS3, MMP1, INPP5D, CYP27A1
Column: 41598_2017_19010_MOESM14_ESM.xlsx-ZsG_vs_LN1-Unnamed_73
Caption: of each CoGE related to each 8 + 2 hallmarks. See also Supplementary Tables **7A**  Supplementary table 7A

Genes (92): FLT3LG, MAP3K1, IL12RB1, RASGRP1, CD36, IFIH1, VCAM1, GP5, HLA-DRA, ITPKA, UBE2L6, CCL28, TNFRSF10C, CLDN18, CALML3, AIM2, RIGI, TNFSF14, ITGB6, TKFC, CIITA, INPP5D, KLRC1, CLDN4, CFI, CD74, TLR5, SH3GL3, NFATC1, PRKG2, KDR, MEFV, NFASC, BMP7, TAP1, FGR, TNFSF13B, HSPA1A, PROS1, MME, CFB, TNFSF15, CFD, GUCY1B1, IFI30, MAP3K8, MAPK13, HLA-DRB5, TNFRSF1B, TNFSF10, RILP, WNT4, TNN, IL21R, CD7, MYL2, C4B, HSPA1L, HLA-DMA, LRRC4B, KLRC2, ADRB1, TNFSF4, IL22RA1, ID1, PDGFRA, CD14, CREB3L3, PLCB2, RAPGEF4, NCF1, CNTN2, SLC2A1, LAMB2, IRF5, C2, CBLB, BLNK, JUN, PIK3C2B, CFH, C3, PTK2B, CXCL14, CD244, PIGR, CASP10, LTB, IRF1, ITGA5, WNT11, CD70
Column: 41598_2017_19010_MOESM14_ESM.xlsx-ZsG_vs_LN1-Unnamed_75
Caption: of each CoGE related to each 8 + 2 hallmarks. See also Supplementary Tables **7A**  Supplementary table 7A

Genes (32): HDAC4, MMP1, WNT4, C3, FLT3LG, MAPK13, DAPK1, CAMK2A, MEF2C, H2BC11, GSTK1, CREB3L3, CALML3, KDR, PDGFRA, FGF19, CYP24A1, CYP1B1, ELANE, JUN, FGF11, H2BC14, TNN, ITGA5, PPP1R12B, SLC2A1, WNT11, H2BC26, EPHX1, CD14, LAMB2, CBLB
Column: 41598_2017_19010_MOESM14_ESM.xlsx-ZsG_vs_LN1-Unnamed_77
Caption: of each CoGE related to each 8 + 2 hallmarks. See also Supplementary Tables **7A**  Supplementary table 7A

Genes (98): MLXIPL, PDGFRA, NCF1, H2AC25, IL21R, IFIT1, CLDN18, HNF4A, FGR, CLK1, LSP1, CD74, PRKG2, GUCY1B1, PLCB2, CFH, WNT4, BLNK, NR1H3, NFATC1, LAMB2, C2, C3, APOA1, SERPINB4, ADORA2A, SERPINB3, MME, H2BC26, TNFSF13B, TLR5, ITGB6, TNFRSF1B, CD14, PDE11A, HLA-DRB5, WNT11, KLRC1, TNFSF14, OAS3, MYL2, PTK2B, DMD, RILP, IFIH1, H2BC11, CIITA, SLC2A1, HKDC1, H2AC8, HDAC4, TG, CD36, IRF1, ELANE, CFI, ACKR1, ITGA5, LTB, RIGI, JUN, ARC, CFD, HSPA1L, CBLB, CASP10, IL12RB1, CALML3, CACNA2D2, ADRB1, MMP1, HLA-DMA, MAPK13, CFB, HLA-DRA, HSPA1A, H2AJ, CREB3L3, MAP3K1, C4B, DNAH3, SLC17A7, IDO1, UBE2L6, H2AC6, BMAL1, OAS1, SLC25A4, TNFSF10, VCAM1, RPS6KA6, TAP1, TNFRSF10C, CLDN4, H2BC14, CAMK2A, CACNG6, PDE1C
Column: 41598_2017_19010_MOESM14_ESM.xlsx-ZsG_vs_LN1-Unnamed_79
Caption: of each CoGE related to each 8 + 2 hallmarks. See also Supplementary Tables **7A**  Supplementary table 7A

Genes (90): ADCY5, BUB1, PPIF, RASGRP3, ERC1, DUSP5, GTF2H3, ORC1, SULT1E1, FST, STMN1, PFN1, FBXO5, PPP3CA, EGFR, PHKA2, GNA11, HSP90AB1, NR4A1, HRAS, LLGL1, PARD6G, ITPR1, PLK2, PPARGC1A, NODAL, ITGA6, CDC7, RPS6KA4, DNM1L, EI24, DGKA, IRS2, DAXX, PIAS3, AFDN, HDAC2, NOS1, MAP3K4, TBC1D4, RASA1, ANAPC5, UBE2I, PPP2R2A, SDC1, VDAC2, CHEK1, CCL20, CTBP1, GNB3, PTPN11, PI4K2B, SGK1, ACOX3, MAPK12, THBS1, WNT7A, PRICKLE1, ATP2B3, PKMYT1, ANAPC4, LRP6, ITGAM, SPRED2, BIRC5, ELAVL1, MED27, PRICKLE2, SOCS2, GNAQ, STIM2, HK2, RYR2, RASAL3, MCM7, GNRHR, DGKQ, MAP2K3, MCM2, ORAI1, PRKDC, PLK4, CACYBP, GADD45A, GTF2H5, BCL2, INPP5A, CDC25A, CLOCK, DGKZ
Column: 41598_2017_19010_MOESM14_ESM.xlsx-ZsG_vs_LN1-Unnamed_81
Caption: of each CoGE related to each 8 + 2 hallmarks. See also Supplementary Tables **7A**  Supplementary table 7A

Genes (70): PHKA2, HSP90AB1, TBC1D4, PFN1, ITPR1, PYGB, PARD6G, CACYBP, EGFR, RASGRP3, ITGAM, ANAPC4, BUB1, RASA1, LRP6, ORC1, PPP3CA, CDC7, PTPN11, GNB3, INPP5A, ACOX3, ERC1, HK2, PRKAR2A, PRICKLE2, ANAPC5, DUSP5, WNT7A, NR4A1, PRICKLE1, PPP2R2A, DGKZ, THBS1, AFDN, BIRC5, DNM1L, UBE2I, MCM7, RASAL3, PPARGC1A, PI4K2B, PRKDC, PKMYT1, MAP2K3, PLK2, LLGL1, HRAS, STMN1, HDAC2, RPS6KA4, SOCS2, CCL20, CHEK1, GADD45A, MAP3K4, CDC25A, DAXX, MAPK12, CTBP1, GNAQ, PLK4, BCL2, IRS2, DGKA, DGKQ, ADCY5, MED27, MCM2, SGK1
Column: 41598_2017_19010_MOESM14_ESM.xlsx-ZsG_vs_LN1-Unnamed_83
Caption: of each CoGE related to each 8 + 2 hallmarks. See also Supplementary Tables **7A**  Supplementary table 7A

Genes (103): GNB3, GTF2H3, TBC1D4, DAZAP1, UNG, RPS6KA4, POLA1, PABPC4, PKMYT1, PARD6G, ITGA6, ANAPC5, ARHGDIA, IRS2, RNASEH1, UBE2I, DGKA, WNT7A, CCL20, MAP2K3, PABPC1, GPX1, PI4K2B, INPP5A, ANAPC4, DHX15, DGKQ, GADD45A, RASGRP3, EGFR, ADCY5, DGKZ, UBE2K, SDC1, DDX39B, ALYREF, PPP3CA, MCM2, RFC1, MED27, MAPK12, UBE2D3, POLR3K, PLK2, SRSF3, RFC2, POLD2, POLE4, RAD54L, TRA2B, DFFA, HDAC2, THOC1, THBS1, SOCS2, ERC1, ITGAM, PLK4, LLGL1, PRKAR2A, DDX46, CPSF3, POLE, ORC1, BCL2, PIAS3, ITPR1, POLD3, PRIM1, CHEK1, XRCC6, SNRPA, EXO1, PPP2R2A, CDC7, DNM1L, HBS1L, BUB1, ABCC4, POLE3, PTPN11, GMPS, PRKDC, HK2, TNFRSF10D, EI24, BIRC5, RHOBTB2, UBE2NL, NXT1, HSP90AB1, MCM7, STUB1, GTF2H5, UBE4B, HRAS, CDC25A, SGK1, SNRPC, RPA2, XDH, LSM3, UBE2J2
Column: 41598_2017_19010_MOESM14_ESM.xlsx-ZsG_vs_LN1-Unnamed_85
Caption: of each CoGE related to each 8 + 2 hallmarks. See also Supplementary Tables **7A**  Supplementary table 7A

Genes (68): RFC1, ITPR1, PMM1, LLGL1, RNASEH1, PLK2, XRCC6, RPA2, MCM7, WNT7A, GADD45A, MAP2K3, POLE4, SGK1, CHEK1, POLR2A, NANS, XDH, POLD2, CDC7, PFN1, HDAC2, FBXO5, HK2, THBS1, BUB1, AFDN, POLD3, IRS2, PPP2R2A, RASAL3, POLA1, GNB3, PAICS, RFC2, POLE, MCM2, PKMYT1, PRKDC, GNAQ, CPS1, DTYMK, ACOX3, EGFR, ANAPC4, POLR2B, ANAPC5, GTF2H5, PRIM1, CDC25A, GMPS, ADCY5, POLE3, MAPK12, BIRC5, ORC1, PPAT, GTF2H3, PPP3CA, PGM2, PTPN11, ITGAM, RASA1, RASGRP3, PLK4, PARD6G, HRAS, POLR3K
Column: 41598_2017_19010_MOESM14_ESM.xlsx-ZsG_vs_LN1-Unnamed_87
Caption: of each CoGE related to each 8 + 2 hallmarks. See also Supplementary Tables **7A**  Supplementary table 7A

Genes (43): CCL20, REN, SDC1, RASAL3, GNAQ, HK2, BCL2, SPRED2, LFNG, HRAS, SOCS2, THBS1, ADCY5, RASGRP3, UROD, AFDN, COX7A2, RPS6KA4, ITPR1, EGFR, SGK1, GNA11, RYR2, MAP2K3, ITGAM, GNB3, WNT7A, PPP2R2A, ARHGDIA, PRICKLE2, CACYBP, PPP3CA, ATP2B3, RASA1, HDAC2, PIAS3, PRICKLE1, CTBP1, DNM1L, PTPN11, MAPK12, ITGA6, LRP6
Column: 41598_2017_19010_MOESM14_ESM.xlsx-ZsG_vs_LN1-Unnamed_89
Caption: of each CoGE related to each 8 + 2 hallmarks. See also Supplementary Tables **7A**  Supplementary table 7A

Genes (149): SNRPA, EIF2B1, GNAQ, VDAC2, GNA11, ACAT2, SMPD4, GRM3, ERC1, TUBA4A, PABPC4, NUP155, TUBA1B, EPB41L2, IGF2R, PPP3CA, ALYREF, TRA2B, ANAPC4, AFDN, LSM3, NEU4, STUB1, TUBB6, ATP2B3, PIAS3, BUB1, POLR2A, UBE2NL, CST4, MYH10, NUP153, PFN1, RPLP0, PKMYT1, WNT7A, AP3B1, HK2, VPS37B, EXOSC6, SDC1, UBE2K, TNFRSF10D, PHKA2, IRS2, CDC25A, PSMC3, TUBA1C, DHX15, RASA1, EGFR, MYO10, FST, TNFRSF6B, EIF3CL, LFNG, ST3GAL5, SRP72, ANAPC5, ACOX3, DERL1, GNB3, MRPL9, PPIF, TUBB4B, HRH4, PARD6G, RAN, ARPC2, ITPR1, UBE2J2, POLR3K, AP1M1, FUT4, UBE2D3, SPRED2, ROBO1, LRP6, TBC1D4, CLOCK, AP3D1, HRAS, CCL20, SNRPC, EEA1, MED27, MRPL1, PPP2R2A, HDAC2, BCL2, RHOBTB2, PABPC1, STIM2, ITGAM, ADCY5, POLR2B, MRPL33, ITGA6, MAP2K3, ARAP2, UBE2I, RPS6KA4, CPS1, CHRNB1, CERK, PRICKLE2, PSMB4, LLGL1, CACYBP, NXT1, TACC3, CNOT7, RYR2, DDX39B, ARHGDIA, DNM1L, PRICKLE1, MAP3K4, LSM1, OR2W3, VARS1, STX18, HSP90AB1, THBS1, ST8SIA1, EIF3I, NUDT16L1, GLO1, PTPN11, CTBP1, GNRHR, RPL27A, MAPK12, THOC1, SOCS2, DDX46, PAFAH2, POM121C, SSX2IP, NODAL, MDH1, CNOT9, UBE4B, ASIC4, SLC12A2, ORAI1, NOS1, SRSF3, RPS26
Column: 41598_2017_19010_MOESM14_ESM.xlsx-ZsG_vs_LN1-Unnamed_91
Caption: of each CoGE related to each 8 + 2 hallmarks. See also Supplementary Tables **7A**  Supplementary table 7A

Genes (136): HRAS, MDH1, MAPK12, GTF2H3, PGAM1, ATP2B3, SUV39H2, ST3GAL5, ELAVL1, EI24, PANK4, RPS26, NEU4, CHEK1, NOS1, POLE4, DGKZ, PSMC3, PTPN11, RASA1, PRKAR2A, QDPR, ENOPH1, SLCO1A2, MAP2K3, THBS1, DGKQ, DNMT1, PAFAH2, MED27, SLC26A4, CHST3, SLC12A2, MRPL33, ORAI1, EXTL2, CPS1, GMPS, PHKA2, POLE, STMN1, FUT4, PAICS, PI4K2B, UROD, PSMB4, HSP90AB1, PMM1, ABCC4, NANS, IGF2R, POLR2B, LIPT2, RPLP0, BCL2, AP3D1, RPL27A, SULT1E1, PMVK, AP1M1, ALDH4A1, LFNG, HDAC2, GLO1, MRPL9, PPP2R2A, AP3B1, ITPR1, COX7A2, DUSP5, PPIF, XDH, DAXX, PPAT, GADD45A, GNB3, PTDSS1, COXFA4, RYR2, SMPD4, HK2, CHST7, POLR2A, COQ2, RPS6KA4, MTR, POLD2, PGM2, NSD3, ADCY5, WNT7A, POLR3K, GNAQ, CERK, CRLS1, PRIM1, NR4A1, EXTL3, NDUFB2, TBC1D4, GNA11, INPP5A, STX18, PPP3CA, IDI2, CST4, POLA1, ST8SIA1, PYGB, MTTP, GPX1, POLD3, ACOX3, SGK1, ADI1, MRPL1, RASGRP3, IRS2, SOCS2, STIM2, POLE3, AFDN, RASAL3, SQLE, ITGA6, EGFR, DTYMK, ACAT2, DGKA, BCKDHB, DHFR, VDAC2, VNN1, GTF2H5, PPARGC1A, MAP3K4
Column: 41598_2017_19010_MOESM14_ESM.xlsx-ZsG_vs_LN1-Unnamed_93
Caption: of each CoGE related to each 8 + 2 hallmarks. See also Supplementary Tables **7A**  Supplementary table 7A

Genes (83): EGFR, TUBA1C, ANAPC5, STUB1, RPLP0, PTPN11, MRPL1, SOCS2, PI4K2B, GNAQ, TUBB4B, GNB3, MYO10, TUBB6, ULBP3, ADCY5, PPARGC1A, CCL20, DGKQ, UBE2K, NOP56, RASGRP3, IRS2, ANAPC4, MRPL33, RHOBTB2, ATG10, PRKAR2A, DFFA, PPP3CA, WNT7A, UBE2NL, LLGL1, HRAS, INPP5A, UBE2J2, ARAP2, THBS1, RPS26, DNM1L, AFDN, MED27, UBE4B, SIRPA, PARD6G, NOS1, GTPBP4, ATG3, TBC1D4, SDC1, ITGAM, PIAS3, RPL27A, DGKA, POLR3K, DGKZ, ARPC2, MAPK12, ITPR1, NFYA, RAN, NXT1, ERC1, UBE2D3, PPP2R2A, HSP90AB1, TNFRSF10D, EEA1, TUBA4A, SRP72, ITGA6, VPS37B, UBE2I, RPS6KA4, BIRC5, ORAI1, TUBA1B, HDAC2, MRPL9, STX18, TNFRSF6B, MAP2K3, BCL2
Column: 41598_2017_19010_MOESM14_ESM.xlsx-ZsG_vs_LN1-Unnamed_95
Caption: of each CoGE related to each 8 + 2 hallmarks. See also Supplementary Tables **7A**  Supplementary table 7A

Genes (30): EZH2, MAPK12, EYA1, SDC1, H3-5, BIRC5, IRS2, CDC25A, GTF2H3, EGFR, STMN1, ETV5, ITGAM, ITPR1, DAPK3, CTBP1, HDAC2, HSP90AB1, WNT7A, HRAS, DNMT1, HDAC4, PTPN11, NUDT16L1, BCL2, THBS1, CDCA5, ITGA6, UBE2I, CHEK1
Column: 41598_2017_19010_MOESM14_ESM.xlsx-ZsG_vs_LN1-Unnamed_97
Caption: of each CoGE related to each 8 + 2 hallmarks. See also Supplementary Tables **7A**  Supplementary table 7A

Genes (86): ITGAM, GNA11, POLD2, PARK7, NDUFB2, SRSF3, WNT7A, ITPR1, RAN, TUBB4B, HRAS, UNG, BCL2, ALYREF, MAPK12, NXT1, HDAC2, POLE3, HBS1L, GNAQ, TUBA4A, COXFA4, LMNA, RPA2, PPARGC1A, POLR3K, PPP2R2A, ANAPC4, RACK1, ANAPC5, FANCG, POLE, KRT10, GNB3, POLR2B, COX7A2, ITGA6, GRM3, HTT, POLE4, TUBA1B, H2AX, CLOCK, MAP2K3, MYH10, HAT1, TELO2, PSMC3, CCL20, EGFR, POLD3, CHEK1, DAXX, PPP3CA, ADCY5, RYR2, TNFRSF10D, GPX1, POLR2A, TUBA1C, HK2, NFYA, MYBL2, H3-5, DERL1, ARPC2, PTPN11, HDAC4, IRS2, TUBB6, VDAC2, EEA1, UBE2J2, PFN1, SRPK1, BACE2, SLC12A2, BIRC5, SDC1, PPIF, ARHGAP10, NOS1, SOCS2, THBS1, DDX39B, ORAI1
Column: 41598_2017_19010_MOESM14_ESM.xlsx-ZsG_vs_LN1-Unnamed_99
Caption: of each CoGE related to each 8 + 2 hallmarks. See also Supplementary Tables **7A**  Supplementary table 7A

Genes (115): JAG1, ITGA2, ANAPC10, ID3, TFDP2, PIK3C2G, IL20, FRAT2, CPT2, HSD17B6, RPS6KB1, ATP1B3, CBLC, SMAD1, DRD2, ANAPC11, VDR, INPP5B, GTF2IRD1, MAP4K1, ITGB4, LAMA2, RORC, BCL2L11, STRADA, ATF4, IFNB1, RASSF6, IFNE, ACSL1, CD82, CAMKK2, ATP1A1, VEGFA, MAPT, MKNK2, CALML5, ANGPT4, CCNA1, RASSF1, ACOX2, SCD, CSF1R, JUNB, SLC27A4, ULK2, ACACA, GTF2F1, PRKAB2, FOXO1, ULK3, TAB1, FABP5, SRD5A3, ADORA2B, PIK3R3, PLA2G4A, WNT2B, BMP2, CCNG1, GDF9, TP53, MAGI1, RASSF5, HSPB1, SPHK1, PPP2CA, ADRA1B, GRIA1, AXIN2, ADRA1A, TAF4B, PRKX, CCNH, PLA2G4B, IL20RB, NKD2, VDAC1, MAP2K4, SMAD5, DNM2, MYB, DVL2, STAT5B, CYCS, MED24, ELOB, BBC3, FASN, TLR2, THRA, ADRB2, GP1BA, PPM1D, CDKN1B, TAF8, IL12A, SREBF1, DUSP1, PRKAG1, MAP2K2, FZD5, ID4, GTF2H2, TNFSF11, CALB1, PLD2, CXCL10, CSNK1A1, DDB2, DBI, CSNK1G2, HSPG2, CCND3, CACNG4
Column: 41598_2017_19010_MOESM14_ESM.xlsx-ZsG_vs_LN1-Unnamed_101
Caption: of each CoGE related to each 8 + 2 hallmarks. See also Supplementary Tables **7A**  Supplementary table 7A

Genes (85): ADORA2B, MED24, CXCR1, ULK2, PLD2, CBLC, DVL2, ATF4, SPHK1, PLA2G4A, CSF1R, TNFSF11, WNT2B, RASSF6, FZD5, MAGI1, PRKAB2, STAT5B, ACSL1, ANAPC10, BCL2L11, DBI, SYNGAP1, SCD, RGL2, GRK7, BMP2, JAG1, PIK3C2G, ATP1A1, STRADA, TFDP2, PRKX, BBC3, SREBF1, VEGFA, NKD2, MAP4K1, CCNH, PPP2CA, DRD2, JUNB, FABP5, MAPT, CCND3, MAP2K2, TP53, INPP5B, FOXO1, CDKN1B, CPT2, THRA, TRIP10, CCL22, AXIN2, FRAT2, HSPB1, PIK3R3, MKNK2, ACACA, ANAPC11, CXCL9, ACOX2, RPS6KB1, CCNA1, RASSF5, ANGPT4, CALML5, ELOB, FASN, CCL27, TAB1, CXCL10, SLC27A4, PLA2G4B, ATP1B3, PLA2G6, CSNK1A1, RASSF1, MAP2K4, PRKAG1, DUSP1, CACNG4, SMAD1, ULK3
Column: 41598_2017_19010_MOESM14_ESM.xlsx-ZsG_vs_LN1-Unnamed_103
Caption: of each CoGE related to each 8 + 2 hallmarks. See also Supplementary Tables **7A**  Supplementary table 7A

Genes (111): CDKN1B, DFFB, SMAD1, PLA2G4B, ATP1A1, ERCC5, CDC40, CXCR1, CYCS, THRA, ATP1B3, POLL, GGT6, VEGFA, OGG1, PRKAG1, GSTA4, ANAPC10, ULK2, JUNB, F11R, TDG, PPP2CA, PLA2G4A, ITPA, CXCL10, PPIE, DVL2, TAB1, CCNG1, JAG1, SF3A2, POLR3E, ULK3, PABPC1L, CXCL9, PRKX, CCL27, ABCA5, BMP2, CCL22, ERCC8, PRKAB2, RAD50, FOXO1, POLR2F, RPS6KB1, SNRPD3, HLA-DPB1, CBLC, IFNB1, NECTIN1, CDH3, STAT5B, AKR7A2, DAPP1, BCL2L11, ABCA4, TOP3B, GSTO2, HLA-DOB, ATF4, UBE2D2, ZMAT2, EIF4A3, BIVM, CCND3, POLR3D, WNT2B, RNMT, GTF2H2, INPP5B, CCDC12, NLGN4Y, PABPC4L, BBC3, RASSF6, ELOB, RBM22, CDH4, TNFSF11, MED24, FZD5, ADH6, MAP2K2, ANGPT4, TFDP2, ACP3, MAP2K4, PIK3C2G, CCNH, CLDN15, ATG4B, PRPF38A, MPG, GRK7, MSH3, CCNA1, PIK3R3, TP53, CALML5, DDB2, MKNK2, PPM1D, AXIN2, XAB2, CD82, MUTYH, RASSF1, ANAPC11, XRCC4
Column: 41598_2017_19010_MOESM14_ESM.xlsx-ZsG_vs_LN1-Unnamed_105
Caption: of each CoGE related to each 8 + 2 hallmarks. See also Supplementary Tables **7A**  Supplementary table 7A

Genes (90): TFDP2, CTPS2, PIK3R3, RASSF1, BBC3, RASSF5, ANAPC11, ITPA, WNT2B, NME1-NME2, CPT2, SYNGAP1, NME3, POLR2F, AK3, PLA2G4B, CBLC, FZD5, CCND3, SMAD1, STAT5B, SPHK1, ADPRM, GMDS, POLL, RPS6KB1, AK2, ACSL1, GUCY2D, DBI, MAP2K4, FCSK, TKT, ERCC8, PRUNE1, PLD2, ERCC5, DRD2, ENTPD2, GMPR, GTF2H2, RASSF6, MAP2K2, TP53, CSF1R, SLC27A4, ULK2, ANAPC10, FABP5, NUDT9, PRKAB2, PLA2G4A, GALK1, GNPDA1, CDKN1B, ACOX2, CCNA1, ANGPT4, HDDC3, BIVM, PRKX, BCL2L11, PRKAG1, POLR3D, POLR2G, DERA, ADORA2B, RAD50, PLA2G6, STRADA, AK4, CALML5, VEGFA, HEXB, HSPB1, MAGI1, RGL2, SCD, ENTPD3, DVL2, DDB2, NUDT5, PPP2CA, XRCC4, BMP2, FOXO1, CCNH, AXIN2, POLR3E, ULK3
Column: 41598_2017_19010_MOESM14_ESM.xlsx-ZsG_vs_LN1-Unnamed_107
Caption: of each CoGE related to each 8 + 2 hallmarks. See also Supplementary Tables **7A**  Supplementary table 7A

Genes (93): NLGN4Y, FECH, GP1BA, RFNG, CSNK1G2, WNT2B, IFNE, CSNK1A1, ALAS1, FRAT2, STAT5B, HLA-DPB1, PRKX, SLC5A1, CBLC, PRKAB2, IFNB1, CXCL10, IL20, SPHK1, PRKAG1, IL12A, VEGFA, MAP2K4, JAG1, DNM2, CXCR1, CSF1R, CDH3, HLA-DOB, LAMA2, CDKN1B, RPS6KB1, ITGA2, ADRB2, NKD2, PLD2, NECTIN1, ATP1A1, CACNG4, DVL2, COX6C, GRK7, AXIN2, CLDN15, MT2A, GRIA1, ELOB, MKNK2, TNNT2, ADRA1A, TNFSF11, CALML5, RASSF5, RGL2, PPP2CA, MAP2K2, RASSF1, CDH4, HSPG2, BMP2, F11R, ATP1B3, CCND3, FZD5, SLC11A1, VDR, IL20RB, CCL22, UQCRH, TAB1, JUNB, HSPB1, PLA2G4B, MT1F, PIK3R3, UQCRC2, SYNGAP1, MAML3, PLA2G6, COX5A, ATF4, MT1X, CXCL9, CAMKK2, SLC26A6, TP53, ADRA1B, PLA2G4A, ANGPT4, ADORA2B, ITGB4, CCL27
Column: 41598_2017_19010_MOESM14_ESM.xlsx-ZsG_vs_LN1-Unnamed_109
Caption: of each CoGE related to each 8 + 2 hallmarks. See also Supplementary Tables **7A**  Supplementary table 7A

Genes (252): SPIRE1, RPL26L1, POLR3D, ADRA1B, RPL37A, PPP1R1B, SKIC3, THRA, CDC40, EPB41, MRPL21, THBD, SEMA3G, SRP19, IFNB1, RFT1, EIF3J, CST3, RPS21, NLRX1, ADRB2, CSF1R, ACTN2, JUNB, FRAT2, MKNK2, IFNE, DBI, SLC6A11, PLA2G4B, USE1, PREB, EXOSC7, RPL18A, EIF4A3, SMAD1, DRD2, SMAD5, ST3GAL4, HLA-DOB, RPLP1, POGLUT1, SEMA5B, MRPL15, MRPS11, RPL24, PLPP2, JAG1, TNFSF9, DCTN4, CCND3, CPT2, NECTIN1, IL20RB, PPT1, PSD4, FZD5, FUT3, NKD2, CCDC12, WNT2B, CALB1, ATP1B3, CBLC, CCNA1, PPT2, RPP25L, CDKN1B, ERCC8, GUCY2D, PLA2G4A, RPL17, CCL27, SEPSECS, MED24, ALOX15B, DCP2, SLC1A5, MYH3, DPAGT1, EXOSC5, DNASE2, DUSP1, TUBAL3, ZMAT2, CDH3, TLR1, RPS25, GTF2IRD1, CSNK1A1, RFNG, RPS20, CXCR1, RPL22L1, PLD2, RPS23, RPL7A, FXR2, RPL32, ALG3, ATP1A1, GGA3, RPL5, ADRA1A, HYAL1, ANGPT4, ANAPC11, MAGI1, FOXO1, HSPG2, ITGB4, LDLRAP1, RPL7, RPS2, SEMA3E, SIL1, ITGA2, SLC36A1, VDR, POLR2G, HEXB, RPL12, B3GNT4, TLR2, MRPS5, GPLD1, RAB11FIP1, DDB2, POLR3E, RPL37, PIK3R3, RBM22, CEPT1, NARS1, MRPS14, BAG1, GRK7, MAP2K2, CYP4X1, ACACA, RPL22, ARPC1A, EIF2B5, MEF2B, SEC31B, RAB11FIP4, AARS1, RPL38, RASSF5, EPHA1, ELOB, SF3A2, EXOSC2, F11R, B4GALT4, GAA, EIF4A2, ALOX12, PABPC1L, TAB1, CXCL10, STAT5B, UBE2D2, C2orf15, NLGN4Y, IL20, RPL11, TNFSF11, GRHPR, ACSS2, VPS37D, ACAP1, SPHK1, DVL2, EPHA6, ADORA2B, PPIE, POLR2F, PPP2CA, ID4, MRPL19, MAP2K4, SCD, RPS6KB1, PABPC4L, ID3, VEGFA, PAN2, STX8, PRKX, EXOSC1, SLC1A3, HSPB1, VDAC1, ACSL1, SMN2, CLDN15, BTG2, CLNS1A, SMPD3, GRIA1, CNOT8, B4GALT5, AP1M2, SLC27A4, CRB3, ABLIM3, IMMP2L, GP1BA, YBX3, MRPL27, LAMA2, CDH4, SAR1B, RPL4, ATF4, DIS3L, ACOX2, RPS15A, CALML5, MRPS16, MRPL28, TP53, MTFMT, CCL22, AXIN2, XAB2, RPS9, RPS13, MOGS, COL21A1, SEC11C, CXCL9, ANAPC10, NAGPA, ASIC1, GALNT14, NECTIN4, IL12A, FABP5, HLA-DPB1, BAK1, RPS12, CHMP4C, DNM2, PIGF, SNRPD3, BMP2, SLC11A1, PLA2G6, PRPF38A, ALDH1B1
Column: 41598_2017_19010_MOESM14_ESM.xlsx-ZsG_vs_LN1-Unnamed_111
Caption: of each CoGE related to each 8 + 2 hallmarks. See also Supplementary Tables **7A**  Supplementary table 7A

Paper: PMC5792437 (part 44 of 66)
